Paper: PMC11228082
Source: Rummagene, which extracts columns of genes from supplementary tables. Genes are given as human symbols even where the study used another organism, and not in the table's order.

Column: AME2-7-259.nxml-TABLE_4-Targets
Genes (10): AKT1 CASP3 EGFR IL2 JUN MAPK1 MAPK3 MTOR SRC TNF
